Paper: PMC9297263
Source: Rummagene, which extracts columns of genes from supplementary tables. Genes are given as human symbols even where the study used another organism, and not in the table's order.

Column: 428_2022_Article_3344.nxml--Biomarker
Genes (7): ALK, CD274, EGFR, MET, NRG1, RET, ROS1
